Paper: PMC12171493
Gene lists read by software from the paper's tables and supplementary files (Rummagene). Names were converted to human gene symbols, whatever the organism studied; row order is not kept.

Column: archdischild-110-6-s002.docx-0-
Genes (13): PSMD1 RPS13 RPS15 RPS16 RPS17 RPS18 RPS19 RPS20 RPS21 RPS23 RPS24 RPS25 RPS5
